Source: Rummagene, which extracts columns of genes from supplementary tables. Genes are given as human symbols even where the study used another organism, and not in the table's order.

Genes (28): APC ARID1A ARID2 ATM BAP1 BRAF BRCA1 BRCA2 CDKN2A CTNNB1 ERBB2 ERBB3 FBXW7 IDH1 KRAS MID1 MRE11 NF1 PBRM1 PIK3CA PTEN RB1 RBM10 SF3B1 SMAD4 STK11 TERT TP53
Column: crt-2022-1450_S10_Table.xlsx-S10_Table-Unnamed_0
Caption: alterations were associated with poor OS in intrahepatic CCA and TERT1 in GB cancer (**S10 Table**)

Genes (27): APC ARID1A ARID2 ATM BAP1 BRAF BRCA1 BRCA2 CDKN2A CTNNB1 ERBB2 ERBB3 FBXW7 IDH1 KRAS MRE11 NF1 PBRM1 PIK3CA PTEN RB1 RBM10 SF3B1 SMAD4 STK11 TERT TP53
Column: crt-2022-1450_S9_Table.xlsx-S9_Table-Unnamed_0; crt-2022-1450_S6_Table.xlsx-S6_Table-Unnamed_0; crt-2022-1450_S1_Table.xlsx-S1_Table-Unnamed_0; crt-2022-1450_S7_Table.xlsx-S7_Table-Unnamed_0
Caption: ATM, APC, ERBB2, MRE11 alteration, and FGF19, EGFR amplification demonstrated significance in intrahepatic CCA (**S9 Table**)

Paper: PMC10582529
